Gene lists read by software from the paper's tables and supplementary files (Rummagene). Names were converted to human gene symbols, whatever the organism studied; row order is not kept.

Genes (10): SCN9A, SCN4A, SCN8A, SCN11A, SCN3A, SCN1A, SCN2A, SCN7A, SCN10A, SCN5A
Column: v1.xml-Table_1-Gene_name

Paper: PMC3400058
